Paper: PMC8178509
Source: Rummagene, which extracts columns of genes from supplementary tables. Genes are given as human symbols even where the study used another organism, and not in the table's order.

Column: CAM4-10-3782-s002.csv--Unnamed_0
Caption: For subgrouping by rank 4 NMF, we constructed the W (Data **S1**)  Data S1  Click here for additional data file
Genes (352): PHACTR3, MX1, SNX9, IRX1, TUSC1, SLC2A5, MYLK, SLC27A3, S100A8, MPO, USP36, DTX1, BACH2, IGFBP7, SPRY2, PRX, TCFL5, ITGB2, MAN1A1, MGST3, EIPR1, SOCS5, PKIG, MAP3K5, ZNF331, IL17RA, SHANK3, MX2, CDC42EP3, SCN3A, IGF2BP3, ANKRD33B, CD27, TESC, TCL1A, CERK, ITGA6, SELL, NR4A1, KLHL2, QSOX2, IRAG2, DEF8, UAP1, RAB37, TNFRSF21, MACROD2, CA2, IFITM1, RASGRP1, LGALS3BP, PELI1, ABHD17C, BMP2, BMF, AHSP, CLEC11A, PRAG1, HLA-DQB1, COTL1, SPTA1, CA1, NPY, RGCC, CYB5A, LGALS1, ABCA1, ID2, HEXIM1, KCNK12, RGL1, SV2A, LYZ, CHST12, H2BC5, ARHGEF10, FKBP2, PARP15, HACD1, IFI44, CAPG, SQOR, AEBP1, NR4A2, CRIP1, STOM, CAT, HBD, PLA2G2C, PRDX1, IRX2, LSP1, SMAP2, SLC15A4, CAPN2, GADD45B, PON2, SHCBP1, ULK1, SOX11, FAM78A, MTIF3, TMED6, TNFSF4, ODC1, ALKAL2, NFIL3, MTHFD2, WASF1, UROD, LY9, PTPRK, ADM, ANXA2R, CYRIA, TOP2A, RCBTB2, BLK, LRRC70, RADIL, DAD1, KHDRBS3, TERF2, PHYH, PLEK, H2AC17, TSPAN17, SLC43A2, SRGN, CST7, CRLF2, GYG1, HCK, CMTM2, VAT1L, GPM6B, NUCB2, GNG11, IFI30, TFDP1, NXN, EIF1AY, GYPC, SIPA1L2, NSMCE1, STAG3, NT5E, RGS2, TCL1B, HMBS, PLK2, TOR1B, PRDX2, SLC12A6, SFXN1, IL1B, DUSP2, MANF, BTBD6, ANXA5, SUPT3H, KCNK17, MYC, IER3, HBG2, CMTM8, ITGAM, LGALS3, EFNA1, LCN10, PLEKHG1, BEX4, PRKAR2B, ITM2A, LONRF1, RAG1, SMAGP, ZNF608, LTB, CSRP2, H1-2, MAFF, MN1, MRPS31, FLT3, CYTL1, LILRB1, EMP1, S100A10, YES1, CCDC81, FAM241A, P2RX5, TUBB6, MTCL1, PAM, PARP8, RGS10, TNFSF13B, MOB1B, TUBB2A, CTHRC1, CD34, ASAP2, RUBCNL, NINJ1, MEST, PHACTR1, FAT1, DIPK1C, C11orf96, ARL4C, CDC20, JCHAIN, TRIM24, CCN2, INAFM2, F13A1, NFKBID, LCK, GOLGA8A, ACSL1, CXXC5, SPRY1, DDIT4L, OPN3, STK39, DYSF, LMO2, EGR1, KCTD12, ID3, ANXA1, DHRS3, GADD45A, SH3BP5, CD44, PRKX, GFOD1, SGK1, H3C4, CD38, REM2, C1QTNF4, RGS1, SMAD7, CARD16, PCDH9, TNF, PBX3, STAT1, DSTN, SACK1D, BASP1, PRKCZ, C12orf75, FKBP5, PRXL2C, MS4A1, FOXO6, ARHGAP29, SPON2, IL7R, CYB5R2, GPR160, GPR183, FUCA1, SEC11C, SIDT1, SLC35E3, ELL2, HBM, S100A9, NEURL1B, ARMCX1, NRN1, P2RY14, BCAT1, ISG15, COMMD3, CSF2RB, STIM2, FAM171A1, CD72, KANK2, CPXM1, BTBD3, TYROBP, LAMP5, DPEP1, AGPS, IGLL1, NCF2, TMSB15A, RASD1, CORO1C, NPDC1, GZMA, LGR6, HSPA1A, LPAR6, BLVRB, PVRIG, FKBP11, H1-0, ABHD15, KLF9, TIAM2, TENT5C, TPBG, S100A16, ECM1, ARRDC4, CXCL8, NDUFA8, SCML1, WWC3, SIMC1, SESN1, SERINC2, GPR18, MT2A, WFS1, PTGER2, NID2, CLEC14A, SLC2A3, MGME1, BTG3, AHR, STAP1, CEBPB, AMOT, PROM1, CMPK2, CD3D, DTX4, LST1, IFIT3, ALOX5AP, SLC25A39, MRC1, VPS26B, TASL, SMAD1, CYFIP1, TIMP2, TOX2, IFI44L, METRNL, EAF2, AREG

Column: CAM4-10-3782-s001.docx-0-ABCA1
Caption: 1se, at which the error was within 1 standard error of the minimum (Figure **S1 and S2**)  Appendix S1  Click here for additional data file
Genes (44): ANXA2R, BACH2, C11orf96, AGPS, BLK, BMF, ARRDC4, ACSL1, ABHD17C, ARMCX1, ABHD15, BTBD3, C12orf75, AEBP1, CD27, ARHGEF10, BASP1, CAPN2, CAT, ANXA5, ARL4C, BMP2, ADM, AHSP, AREG, CCDC81, ALOX5AP, AHR, BEX4, ARHGAP29, CAPG, CA2, BCAT1, CARD16, C1QTNF4, ANXA1, ASAP2, BTG3, CA1, BLVRB, BTBD6, ALKAL2, ANKRD33B, AMOT

Column: CAM4-10-3782-s001.docx-0-CD34
Caption: 1se, at which the error was within 1 standard error of the minimum (Figure **S1 and S2**)  Appendix S1  Click here for additional data file
Genes (45): CDC20, CCN2, CD3D, CPXM1, CXXC5, CYFIP1, DYSF, CEBPB, DTX4, DAD1, CMPK2, CD38, DSTN, CD44, DHRS3, DIPK1C, CSF2RB, COTL1, DPEP1, DDIT4L, TASL, CMTM2, CHST12, EAF2, CYTL1, CERK, CTHRC1, CSRP2, CD72, CRIP1, ECM1, CXCL8, CYB5A, COMMD3, CLEC14A, CDC42EP3, CRLF2, DEF8, CST7, CORO1C, CLEC11A, DUSP2, CMTM8, CYB5R2, DTX1

Column: CAM4-10-3782-s001.docx-0-EFNA1
Caption: 1se, at which the error was within 1 standard error of the minimum (Figure **S1 and S2**)  Appendix S1  Click here for additional data file
Genes (43): FKBP11, GPR160, ELL2, H2AC17, FOXO6, EMP1, FLT3, GNG11, HMBS, GPR18, FAM241A, GADD45B, FAM171A1, FAT1, GYG1, GYPC, HACD1, GPR183, HEXIM1, HBD, EGR1, CYRIA, HCK, H1-2, GPM6B, HBM, EIPR1, FKBP5, SACK1D, FKBP2, FUCA1, HLA-DQB1, GOLGA8A, H1-0, H2BC5, F13A1, HBG2, GZMA, FAM78A, EIF1AY, GADD45A, GFOD1, H3C4

Column: CAM4-10-3782-s001.docx-0-HSPA1A
Caption: 1se, at which the error was within 1 standard error of the minimum (Figure **S1 and S2**)  Appendix S1  Click here for additional data file
Genes (40): ISG15, LGALS3, LCK, INAFM2, JCHAIN, ITGA6, LONRF1, LAMP5, IFITM1, IGFBP7, IFI44L, KCTD12, IGLL1, LCN10, LGALS3BP, KLF9, KLHL2, IFI30, KHDRBS3, ITGB2, LGR6, LILRB1, IRX2, IL7R, KCNK17, IGF2BP3, IFIT3, IL1B, IL17RA, ID3, ITM2A, IRX1, ITGAM, IER3, IFI44, LGALS1, LMO2, ID2, KANK2, KCNK12

Column: CAM4-10-3782-s001.docx-0-LPAR6
Caption: 1se, at which the error was within 1 standard error of the minimum (Figure **S1 and S2**)  Appendix S1  Click here for additional data file
Genes (45): MX2, LST1, MGME1, MPO, NID2, LY9, NCF2, MTCL1, LRRC70, MOB1B, MAFF, IRAG2, LYZ, MRC1, NPY, NUCB2, NR4A1, LTB, NEURL1B, MTHFD2, MTIF3, NT5E, MRPS31, MEST, MGST3, NSMCE1, MAP3K5, MACROD2, METRNL, NPDC1, NR4A2, MT2A, NDUFA8, MYLK, MAN1A1, NFKBID, MS4A1, NRN1, LSP1, NFIL3, MX1, NINJ1, MYC, MANF, MN1

Column: CAM4-10-3782-s001.docx-0-NXN
Caption: 1se, at which the error was within 1 standard error of the minimum (Figure **S1 and S2**)  Appendix S1  Click here for additional data file
Genes (44): PRKX, PLEK, P2RX5, PON2, PCDH9, PRKCZ, PRAG1, RCBTB2, RGS1, PELI1, RADIL, PHACTR1, PRDX1, OPN3, P2RY14, RGS2, PTPRK, PLEKHG1, RAB37, RUBCNL, RGL1, PRXL2C, RASGRP1, RAG1, PVRIG, QSOX2, ODC1, PARP8, PHACTR3, PRX, PROM1, REM2, PHYH, RASD1, PBX3, RGS10, PLK2, PKIG, PAM, PRDX2, PRKAR2B, PARP15, RGCC, PTGER2

Column: CAM4-10-3782-s001.docx-0-S100A10
Caption: 1se, at which the error was within 1 standard error of the minimum (Figure **S1 and S2**)  Appendix S1  Click here for additional data file
Genes (45): SOX11, SMAP2, SCN3A, SLC25A39, SIPA1L2, SUPT3H, SHCBP1, SPRY2, SELL, SPTA1, SNX9, SLC43A2, SOCS5, SRGN, SESN1, SHANK3, SPRY1, SIDT1, SLC15A4, SGK1, SQOR, SCML1, SMAD1, SLC2A3, SIMC1, S100A8, STIM2, STAP1, SH3BP5, SERINC2, STAT1, SPON2, SFXN1, S100A9, STAG3, SLC35E3, SMAD7, SLC2A5, SLC27A3, SEC11C, SMAGP, STOM, SLC12A6, STK39, S100A16

Column: CAM4-10-3782-s001.docx-0-SV2A
Caption: 1se, at which the error was within 1 standard error of the minimum (Figure **S1 and S2**)  Appendix S1  Click here for additional data file
Genes (38): TYROBP, TNFSF13B, TIAM2, TPBG, TSPAN17, ZNF608, YES1, TOP2A, TENT5C, TNFRSF21, TCFL5, TCL1A, WWC3, WASF1, TIMP2, ZNF331, TRIM24, VPS26B, TOR1B, TCL1B, TFDP1, TOX2, UROD, ULK1, TUBB6, WFS1, TESC, PLA2G2C, TUBB2A, UAP1, VAT1L, TERF2, TUSC1, TMSB15A, TNF, TNFSF4, USP36, TMED6

Column: CAM4-10-3782-s001.docx-1-Unnamed_0
Caption: 1se, at which the error was within 1 standard error of the minimum (Figure **S1 and S2**)  Appendix S1  Click here for additional data file
Genes (70): KLF9, MGME1, DDIT4L, CAPG, PON2, SPRY2, SHANK3, TNF, HBG2, GPM6B, CD34, IFI44L, DYSF, STAT1, CD38, CERK, KCNK12, LGALS3, AHR, NCF2, SOCS5, ABCA1, TIAM2, EFNA1, SESN1, FAM241A, RGL1, BTG3, FKBP11, ITGA6, PKIG, SCML1, WWC3, GOLGA8A, PRX, ZNF331, LPAR6, NPDC1, TCFL5, TMSB15A, SCN3A, IRX1, OPN3, MGST3, CCN2, GADD45A, ARHGAP29, F13A1, CYB5R2, PHYH, RGS2, ANXA1, MRC1, PARP15, FAM171A1, NUCB2, SMAD1, CLEC14A, PRXL2C, HLA-DQB1, IGF2BP3, DPEP1, PHACTR3, SLC25A39, MX2, DIPK1C, BTBD6, C1QTNF4, SLC15A4, PTGER2
